Paper: PMC8819312
Gene lists read by software from the paper's tables and supplementary files (Rummagene). Names were converted to human gene symbols, whatever the organism studied; row order is not kept.

Column: tvst-11-2-4_s002.xlsx-Table_1-Table_1_Full_list_of_protein_targets_of_the_Olink_Explore_384_inflammation_panel_n_368; tvst-11-2-4_s002.xlsx-Table_2-Table_2_Expression_data_of_controls_n_15_and_uveitis_patients_n_72_Normalized_Protein_expression_median_min-max; tvst-11-2-4_s002.xlsx-Table_3-Table_3_Expression_data_of_responders_n_18_and_non-responders_n_19_Normalized_Protein_expression_median_min-max
Caption: log2 scale. The full list of protein targets (n = 368) is provided in **Supplementary Table S1**  Supplement 2
Genes (366): ACTN4 ADA ADAM23 ADGRE2 AGER AGRN AGRP ALDH3A1 AMBN AMN ANGPT1 ANGPTL2 ANGPTL4 ANXA11 AOC1 ARHGEF12 ARNT ARTN ATP5IF1 AXIN1 B4GALT1 BACH1 BANK1 BCL2L11 BCR BID BSG BTN2A1 BTN3A2 C1QA CASP2 CCL11 CCL13 CCL17 CCL20 CCL21 CCL22 CCL23 CCL24 CCL25 CCL26 CCL28 CCL3 CCL4 CCL7 CCN2 CD160 CD200 CD200R1 CD22 CD244 CD276 CD4 CD40 CD40LG CD48 CD58 CD6 CD70 CD79B CD83 CD84 CDON CDSN CEACAM21 CEP164 CHRDL1 CKAP4 CLEC4A CLEC4C CLEC4D CLEC4G CLEC7A CLIP2 CLSTN2 CNTNAP2 COL9A1 COLEC12 CRELD2 CRHBP CRIM1 CRKL CRLF1 CSF1 CSF3 CST7 CTRC CTSC CTSO CXADR CXCL1 CXCL10 CXCL12 CXCL14 CXCL17 CXCL3 CXCL6 CXCL8 CXCL9 DAG1 DAPP1 DBNL DECR1 DFFA DGKZ DNAJA2 DNER DNPH1 DPP10 EDAR EGF EGLN1 EIF4G1 EIF5A ENAH ENPP5 ENPP7 EPCAM EPHA1 EPO ERBB3 ESM1 F2R FABP1 FABP9 FASLG FCAR FCRL2 FCRL3 FCRL6 FGF19 FGF2 FGF5 FIS1 FKBP1B FLT3LG FOXO1 FST FSTL3 FXYD5 GAL GALNT3 GBP2 GLOD4 GMPR GOPC GZMA GZMB HCLS1 HEXIM1 HGF HLA-DRA HLA-E HPCAL1 HSD11B1 HSPA1A ICA1 ICAM4 IDS IFNG IFNGR1 IFNLR1 IKBKG IL10 IL10RA IL10RB IL11 IL12B IL12RB1 IL13 IL15 IL15RA IL16 IL17A IL17C IL17D IL17F IL17RB IL18 IL18R1 IL1A IL1B IL1R2 IL1RN IL2 IL20 IL20RA IL22RA1 IL24 IL2RB IL32 IL33 IL36R IL3RA IL4 IL4R IL5 IL5RA IL6 IL7 IRAK1 IRAK4 ISM1 ITGA11 ITGA6 ITGB6 ITM2A JCHAIN JUN KLRB1 KLRD1 KRT19 KYNU LAIR1 LAMA4 LAMP3 LAP3 LAT LGALS4 LGALS9 LGMN LHPP LIFR LILRB4 LRRN1 LSP1 LTA LTBR LTO1 LY6D LY75 LY9 MANF MAP2K6 MAPK9 MATN2 MEGF10 MEPE MERTK METAP1D MGLL MGMT MILR1 MLN MMP1 MMP10 MPIG6B MVK MYO9B MZB1 NBN NCF2 NCK2 NCLN NCR1 NELL2 NFASC NFATC1 NFATC3 NME3 NPPC NRTN NT5C3A NTF3 NUB1 NUDC OMD OSCAR OSM PADI2 PAPPA PARP1 PCDH1 PDGFB PDLIM7 PGF PIK3AP1 PKLR PLA2G4A PLAUR PLXNA4 PNLIPRP2 PNPT1 PON3 PPP1R9B PRDX3 PRDX5 PREB PRELP PRKAB1 PRKCQ PROK1 PRSS8 PSIP1 PSMG3 PSPN PTH1R PTPN6 PTPRM PTX3 RAB37 RAB6A RABGAP1L REG4 RGS8 ROBO1 SAMD9L SCG3 SCGB1A1 SCGB3A2 SCGN SCRN1 SELPLG SERPINB8 SH2D1A SHMT1 SIGLEC1 SIGLEC10 SIRPB1 SIT1 SKAP2 SLAMF1 SLAMF7 SLC39A5 SMOC2 SMPDL3A SPINK4 SPINT2 SPON1 SPRY2 SRPK2 STX8 SULT2A1 TANK TBC1D5 TFF2 TGFA TGFB1 TIMP3 TLR3 TNF TNFAIP8 TNFRSF11A TNFRSF11B TNFRSF13B TNFRSF13C TNFRSF14 TNFRSF4 TNFSF10 TNFSF11 TNFSF12 TNFSF13 TPP1 TPSAB1 TPT1 TRAF2 TREM2 TRIM21 TRIM5 VASH1 VEGFA VEGFD WAS WFIKKN2 WNT9A YTHDF3
